Paper: PMC7017630 (part 9 of 13)
Source: Rummagene, which extracts columns of genes from supplementary tables. Genes are given as human symbols even where the study used another organism, and not in the table's order.

Column: 12915_2020_743_MOESM12_ESM.xlsx-Duck_Ileum_3_ConvHP-chicken_ortholog
Caption: in quail, we examined pathway and GO term enrichment of DEGs (see Additional file **12**)  List of differentially expressed genes, FDR < 0.05 and fold change > 1.6 in infection study
Genes (1061): A1CF AACS AADACL2 ABCA1 ABCA3 ABCA9 ABCB10 ABCC5 ABHD10 ABHD6 ACACA ACAD11 ACAT1 ACAT2 ACER2 ACMSD ACOT12 ACOT13 ACSBG2 ACSF2 ACSL1 ACSS1 ACTA2 ACVR1B ADA ADAM19 ADAMTS1 ADAMTS12 ADAMTS17 ADAMTS2 ADAMTS7 ADAR ADD2 ADGRG6 ADIPOQ ADM ADSS2 AEN AFAP1 AFAP1L1 AGPS AGTPBP1 AHCY AHI1 AHNAK2 AIFM3 AK3 AKR1D1 AKR7A2 ALDH1A2 ALDH1A3 ALDOB ALPP AMN ANGPTL4 ANK1 ANKH ANKRD10 ANKRD44 ANLN ANO3 ANO5 ANO6 ANP32B ANXA1 ANXA6 ANXA8 AP3B2 APBB1IP APCDD1L APELA APOLD1 APOOL AQP3 AQP8 AREG ARHGAP15 ARHGAP19 ARHGAP20 ARHGAP25 ARHGAP45 ARHGDIB ARHGEF11 ARID5B ARL4A ARL9 ARRDC1 ARRDC2 ASAH2 ASPM ASPN ATF3 ATG13 ATG14 ATOX1 ATP10B ATP2B1 ATP5F1E ATP5MC1 ATP5MC3 ATP5ME ATP5MK ATP6V0A4 ATP8A1 ATXN3 AURKA B3GALT5 B3GNT2 B3GNT7 B3GNT9 B4GALT1 B4GALT5 BAAT BAG3 BAIAP2 BAIAP2L1 BAMBI BCHE BCL2L15 BCL6 BCO1 BHLHE40 BIRC2 BLTP2 BLTP3A BMF BMP6 BMP7 BRIP1 BSDC1 BUB1 BUB1B C11orf24 C1QTNF12 C1QTNF2 C1QTNF4 C1QTNF6 C1QTNF7 C1R C1S CAB39L CACNB4 CALB1 CAPN1 CAPN5 CAPN6 CARS1 CASP1 CAT CCDC3 CCDC80 CCKAR CCNA2 CCNF CCR4 CCR6 CCR7 CD101 CD2 CD247 CD34 CD3D CD4 CD74 CD83 CDC123 CDH11 CDH6 CDHR2 CDK1 CDK14 CDKN1A CDO1 CDR2 CELF5 CENPF CENPU CERK CFL2 CHDH CHGA CHKA CHN2 CHRDL2 CHST11 CHST14 CIDEA CILP CKAP4 CKB CLDN10 CLDN3 CLEC3B CLIC6 CLIP1 CLRN3 CLTRN CMKLR2 CMPK2 CMTM7 CMTR1 CMTR2 CNDP2 CNNM2 CNTNAP2 COL12A1 COL15A1 COL18A1 COL1A2 COL28A1 COL3A1 COL4A1 COL4A2 COL5A1 COL5A2 COL6A1 COL6A2 COL6A3 COL8A1 COLEC12 COMT COTL1 COX4I1 COX6C COX7A2L COX7C COXFA4 CPAMD8 CPED1 CPNE3 CPPED1 CPQ CPT2 CPXM2 CPZ CRACDL CREB3L3 CREBL2 CREBRF CREG1 CREM CRISPLD2 CRLF3 CRTAM CRY1 CRY2 CRYL1 CSF3R CSRNP1 CSRP1 CST7 CTDSPL CTH CTNND1 CTSB CTSK CTSS CTSV CUL9 CXCL12 CXCL14 CXCR4 CXCR5 CYBB CYFIP2 CYGB CYP2D6 CYP46A1 CYP51A1 CYSRT1 CYSTM1 DAP DBT DCK DCN DCXR DDC DDT DDX60 DENND2D DEPP1 DEPTOR DGAT2 DGUOK DHCR24 DHX58 DIO2 DKK2 DKK3 DLL4 DNAJA4 DNASE2B DNMBP DNMT3B DOCK10 DOCK11 DOCK2 DOCK8 DPT DPYD DRAM1 DSEL DSG2 DSP DTX4 DTYMK DUOX2 DUSP1 DUSP16 DYNC1I1 DYNLL2 E2F7 ECE1 ECHDC2 EDEM1 EDN2 EGFLAM EGFR EGR1 EHHADH EIF2AK2 ELL ELN ELOVL1 EMC2 EMP1 ENDOD1 ENGASE ENPP6 ENPP7 EPB41L4A EPHA1 EPHA2 EPHA3 EPHX4 EPS8 EPS8L2 EREG ESM1 ESRP2 ETNK1 ETNK2 ETS1 ETS2 EXOC3L4 F10 F5 FABP1 FABP4 FABP6 FADS1 FAF2 FAM107B FAM13A FAM180B FAM221A FAM78A FAP FAT4 FBH1 FBLN1 FBLN5 FBN1 FBXL20 FBXO30 FBXO32 FBXO34 FDFT1 FDPS FEZ1 FFAR4 FGF19 FHIP1B FIBIN FILIP1 FKBP10 FKBP5 FLT3 FLVCR1 FN1 FNDC1 FNIP1 FNIP2 FOSL2 FOXG1 FOXM1 FOXO3 FRK FRMD4B FRZB FSTL1 FTCD FUT4 FUT5 GABRR1 GAREM1 GART GASK1B GBE1 GBP7 GCH1 GCNT3 GCOM1 GDF10 GDPD1 GDPD5 GEM GFRA1 GGT5 GINM1 GIPC2 GJB6 GLIS1 GLP1R GMPR GNPDA1 GOT1 GPA33 GPC2 GPR132 GPR146 GPR15 GPR161 GPRC5A GPRIN3 GPX4 GRAP GRAP2 GREB1L GRK3 GSDME GSN GUCY2C GYPC HAS2 HBP1 HCLS1 HDLBP HEBP1 HELZ2 HERC3 HIPK3 HIVEP3 HLA-DMA HLA-DRA HMGN2 HMOX1 HNF4A HOPX HSPA2 HSPH1 HTRA1 HTRA3 HYAL1 HYAL2 ICOSLG IDH3A IDI1 IFI35 IFI6 IFIH1 IFIT5 IFNGR1 IFRD1 IFT56 IGF2BP2 IGF2R IGFBP1 IGFBP7 IGSF10 IGSF3 IKZF1 IL16 IL17RA IL1R1 IMPA1 INCENP IQGAP2 IRF4 IRF7 IRS1 IRS4 ISM1 ISX ITGA9 ITGB6 ITK ITM2C ITPR2 JADE2 JCHAIN JUN JUP KANK1 KAT2A KCNJ15 KCNJ9 KCNK5 KCNMA1 KIAA1143 KIAA1549 KIF11 KIF14 KIF15 KLF10 KLF2 KLF3 KLF8 KLHL24 KPNA2 KRT19 KRT80 KYNU LACTB2 LAMA1 LAMA3 LAMA4 LAMB1 LAMB3 LAMC2 LAPTM4B LBH LCN15 LCP1 LEF1 LGALS1 LIMD2 LIMK2 LINGO1 LIPG LMNB1 LMO7 LONRF1 LOXL2 LPIN1 LPIN2 LRP12 LRRC32 LRRC8D LRRFIP1 LSP1 LTA4H LTBP1 LUM LY6E LY86 MACROH2A2 MAF MAL MAL2 MAMDC4 MANSC1 MAOA MAP3K13 MAP3K8 MAP7D2 MAPK13 MARCKSL1 MARCO MARVELD3 MATK MB MBOAT2 MC5R MCF2L MCL1 MCOLN1 MDH1 ME1 MERTK MFAP5 MFSD8 MGP MGST1 MIB2 MIPEP MISP MITD1 MITF MLLT3 MLXIPL MME MMP2 MOB1B MOV10 MPND MRAP2 MRC2 MRPS15 MSMO1 MSRB3 MTA3 MTMR8 MUC13 MUC4 MVP MX1 MXRA5 MYH10 MYH11 MYLIP MYLK NAAA NCALD NCEH1 NCKAP5 NCMAP NDC80 NDRG1 NDRG4 NDUFA12 NDUFS6 NEIL3 NELL2 NENF NFE2L1 NFIL3 NFKB2 NFKBIA NFKBIZ NIBAN2 NICOL1 NID1 NID2 NIPSNAP2 NKX2-5 NLRC3 NOS1AP NOX4 NOXO1 NR1D2 NR1H4 NR4A2 NR4A3 NRBP2 NRG4 NRK NRP2 NSDHL NT5C1A NT5C1B NUCKS1 NUDT14 NUF2 NUFIP2 NUSAP1 OASL OCLN OGN OIP5 OIT3 OLFM4 ONECUT3 OSBPL1A OTUD1 OTUD4 OTUD7A OXCT1 P2RY1 P4HA3 PAICS PAQR5 PARM1 PARP12 PARVA PARVG PCDH1 PCDH18 PCMTD1 PCOLCE2 PCP4 PCSK9 PDCL3 PDE4B PDE9A PDK4 PDLIM7 PELI2 PEPD PER3 PFKP PHF14 PHLDA2 PI16 PIGR PIK3R5 PIM3 PITPNM2 PITX3 PKIB PKP3 PLA2G15 PLA2G5 PLA2R1 PLCB2 PLCD1 PLCXD1 PLD4 PLEKHH1 PLEKHN1 PLEKHS1 PLIN1 PLIN2 PLK1 PLVAP PLXNC1 PM20D1 PMAIP1 PMP22 PNLIP PNPLA2 PNRC1 PODN POF1B POLE3 PON2 PPARD PPARG PPARGC1A PPP1R14D PPP2R2A PRDX6 PRELID3A PRELP PREX1 PRICKLE1 PRKCQ PRKG2 PROC PROKR2 PROSER2 PSEN1 PTGDS PTGR1 PTH1R PTP4A1 PTPN7 PTPRC PTPRJ PTS PTTG1 RAB11FIP1 RAB20 RAB43 RABGAP1L RAC2 RACGAP1 RANBP9 RAPGEFL1 RASA2 RASD1 RASD2 RASGEF1B RASL11A RASL11B RASL12 RASSF2 RB1CC1 RBFA RBP2 RCN1 RECK REEP6 REPS2 RERE RETSAT RFC2 RFC3 RFTN1 RGS10 RGS2 RGS9 RHOB RHOBTB1 RHOBTB2 RHOF RHPN2 RILP RIMS1 RIPK4 RIPOR2 RNF19B RNF213 RNF223 RNF6 ROBO2 ROS1 RPL39 RRM1 RRM2 RSAD2 RUBCN RUMY1 RUNX3 RYR2 S100A9 S1PR4 SACK1B SACK1G SACS SAMD9L SAMHD1 SANBR SAT1 SBNO2 SCARB1 SCD SCIN SCP2 SCUBE1 SCUBE2 SDC4 SDCBP2 SDHC SEMA3B SEMA3D SEMA3F SEMA4B SERINC2 SERPINB10 SERPINE2 SERPINF1 SESN1 SESN3 SFRP1 SFRP2 SGCG SGK1 SH3GL2 SH3KBP1 SH3TC2 SHC1 SHCBP1 SHISA2 SHMT1 SIK1 SIVA1 SIX4 SKA1 SKA3 SLC15A1 SLC16A1 SLC16A6 SLC17A9 SLC19A3 SLC1A6 SLC20A1 SLC22A23 SLC25A15 SLC25A20 SLC25A22 SLC25A3 SLC25A33 SLC25A4 SLC25A43 SLC25A47 SLC25A5 SLC25A6 SLC26A11 SLC26A3 SLC26A5 SLC27A2 SLC2A2 SLC2A5 SLC2A9 SLC30A10 SLC34A2 SLC35C1 SLC35F2 SLC38A2 SLC40A1 SLC41A3 SLC51B SLC5A1 SLC5A8 SLC5A9 SLC60A2 SLC6A14 SLC6A20 SLC7A5 SLC7A7 SLC9A2 SLC9A3 SLCO3A1 SLCO5A1 SLIT1 SLIT2 SLIT3 SLITRK6 SMC2 SMC4 SMCO4 SMIM14 SNAI2 SNAP47 SNAP91 SNRPF SOCS3 SOD1 SOD3 SORD SOSTDC1 SP1 SPARC SPATS2 SPINT1 SPRY1 SPSB3 SQLE SQSTM1 SRD5A2 ST14 ST3GAL1 ST6GALNAC1 STAMBPL1 STAT1 STAT3 STBD1 STC2 STEAP3 STMN1 STMN2 SULF1 SUN1 SUPT3H SUPT5H SUSD2 SVEP1 SYNE3 SYNGR3 SYNJ2BP SYNM SYNPO2 TADA1 TADA2A TAP1 TAP2 TAX1BP1 TBC1D22A TBC1D9 TBX3 TC2N TCF7 TEN1 TF TFF2 TFPI2 TGIF1 THEMIS TIMM21 TINAG TJAP1 TJP3 TK1 TLDC2 TLR5 TMED3 TMEFF1 TMEM106C TMEM117 TMEM125 TMEM139 TMEM14C TMEM154 TMEM184B TMEM42 TMEM47 TMEM65 TMEM71 TMPRSS2 TMSB15B TMTC4 TNFRSF10B TNFRSF21 TNFRSF6B TNFSF10 TNFSF13B TNFSF15 TNFSF4 TOB1 TOM1L1 TOP2A TP53I11 TP53I3 TPH1 TPK1 TPM1 TPM2 TPX2 TRAF3 TRANK1 TRAT1 TRHDE TRIM25 TRMT9B TSC22D3 TSPAN1 TSPAN8 TTC17 TTC3 TTC31 TTK TUBA3E TUBAL3 TXK TXN TXNDC5 TXNIP TXNRD1 TYMS UAP1 UBASH3A UBASH3B UBE2J1 UCN3 UGDH UGGT2 UHRF1 UNC93B1 UPP1 UQCRB URM1 USP18 USP44 USP53 UST VASH1 VCAM1 VIM VLDLR VPS37B VSTM4 VWA1 VWA8 WASF3 WDFY4 WDR24 WDR86 WFDC1 WNT2B WNT8B WSCD1 WWC1 WWC2 XCL1 XDH XRCC6 YBX1 YIF1B YPEL1 ZBTB16 ZC3H12A ZC3H12D ZC3HAV1 ZCCHC14 ZCCHC2 ZDHHC2 ZFAND2A ZFAND6 ZNF513 ZNF608

Column: 12915_2020_743_MOESM12_ESM.xlsx-Duck_Ileum_3_ConvHP-quail_ortholog
Caption: in quail, we examined pathway and GO term enrichment of DEGs (see Additional file **12**)  List of differentially expressed genes, FDR < 0.05 and fold change > 1.6 in infection study
Genes (1007): A1CF AACS AADAC ABCA1 ABCA3 ABCB10 ABCC5 ABHD10 ABHD6 ACAD11 ACAT1 ACAT2 ACER2 ACMSD ACOT12 ACOT13 ACSBG2 ACSF2 ACSL1 ACSS1 ACTA2 ACVR1B ADA ADAM19 ADAMTS1 ADAMTS12 ADAMTS17 ADAMTS2 ADAMTS7 ADAR ADD2 ADGRG6 ADIPOQ ADM ADSS2 AEN AFAP1 AFAP1L1 AGPS AGTPBP1 AHCY AHI1 AHNAK2 AIFM3 AK3 AKR1D1 AKR7A2 ALDH1A2 ALDH1A3 ALDOB AMN ANGPTL4 ANK1 ANKH ANKRD10 ANKRD44 ANLN ANO3 ANO5 ANO6 ANXA1 ANXA6 ANXA8L1 AP3B2 APBB1IP APCDD1L APELA APOLD1 APOOL AQP8 AREG ARHGAP15 ARHGAP19 ARHGAP20 ARHGAP25 ARHGAP45 ARHGDIB ARHGEF11 ARID5B ARL4A ARL9 ARRDC1 ARRDC2 ASAP3 ASPM ASPN ATF3 ATG13 ATG14 ATOX1 ATP10B ATP2B1 ATP5F1E ATP5MC1 ATP5MC3 ATP5ME ATP5MK ATP6V0A4 ATP8A1 ATXN3 AURKA B3GALT5 B3GNT2 B3GNT7 B3GNT9 B4GALT1 B4GALT3 B4GALT5 BAG3 BAIAP2 BAIAP2L1 BAMBI BCHE BCL2L15 BCL6 BCO1 BGLAP BHLHE40 BIRC2 BLTP2 BLTP3A BMF BMP6 BMP7 BRIP1 BSDC1 BUB1 BUB1B C1QTNF12 C1QTNF2 C1QTNF4 C1QTNF6 C1QTNF7 C1R C1S CAB39L CACNB4 CALB1 CAPN1 CAPN5 CAPN6 CARS1 CAT CCDC152 CCDC3 CCDC80 CCKAR CCNA2 CCNF CCR4 CCR6 CCR7 CD2 CD247 CD34 CD74 CD83 CDC123 CDCA8 CDH11 CDHR2 CDK1 CDK14 CDKN1A CDO1 CDR2 CELF5 CENPF CENPU CERK CFH CFL2 CHDH CHGA CHKA CHN2 CHRDL2 CHST11 CHST14 CIDEA CIITA CILP CKAP4 CKB CLDN10 CLDN3 CLEC3B CLIC6 CLIP1 CLPTM1 CLRN3 CLTRN CMKLR2 CMPK2 CMTM7 CMTR1 CMTR2 CNDP2 CNNM2 CNTNAP2 COL12A1 COL18A1 COL1A2 COL28A1 COL3A1 COL4A1 COL4A2 COL5A1 COL5A2 COL6A1 COL6A2 COL6A3 COL8A1 COLEC12 COMT COTL1 COXFA4 CPAMD8 CPED1 CPNE3 CPPED1 CPQ CPT2 CPXM2 CPZ CRACDL CREB3L3 CREBL2 CREBRF CREG1 CREM CRISPLD2 CRLF3 CRTAM CRY1 CRY2 CRYL1 CSF3R CSRNP1 CSRP1 CST7 CTDSPL CTH CTNND1 CTSB CTSD CTSL CTSS CXCL12 CXCL14 CXCR4 CXCR5 CYFIP2 CYGB CYSRT1 CYSTM1 DAP DBT DCK DCN DCXR DDC DDT DDX60 DENND2D DEPTOR DGAT2 DHCR24 DHX58 DIO2 DKK2 DKK3 DLL4 DMBT1 DNAJA4 DNASE2B DNMBP DNMT3B DOCK10 DOCK11 DOCK2 DOCK8 DPT DPYD DRAM1 DSEL DSG2 DSP DTX4 DTYMK DUOX2 DUSP1 DUSP16 DYNC1I1 DYNLL2 E2F7 ECE1 ECHDC2 EDEM1 EDN2 EGFLAM EGFR EGR1 EHHADH EIF2AK2 ELL ELN ELOVL1 EMC2 EMP1 ENDOD1 ENGASE ENPP6 ENPP7 EPB41L4A EPHA1 EPHA2 EPHA3 EPHX4 EPS8 EPS8L2 EREG ESM1 ESRP2 ETNK1 ETNK2 ETS1 ETS2 EXOC3L4 F10 F5 FABP1 FABP6 FAF2 FAM107B FAM13A FAM180B FAM221A FAM78A FAP FAT4 FBH1 FBLN1 FBLN5 FBN1 FBXL20 FBXO30 FBXO32 FBXO34 FDFT1 FDPS FEZ1 FFAR4 FGF19 FGR FHIP1B FIBIN FILIP1 FKBP10 FKBP5 FLT3 FLVCR1 FN1 FNDC1 FNIP1 FNIP2 FOSL2 FOXM1 FOXO3 FRK FRMD4B FRZB FSTL1 FTCD FUT4 G6PC1 GADD45B GAREM1 GART GASK1B GBE1 GCAT GCH1 GCNT3 GDF10 GDPD1 GEM GFRA1 GGT5 GINM1 GLIS1 GLP1R GMPR GNPDA1 GOT1 GP1BA GPA33 GPR132 GPR146 GPR15 GPR161 GPRIN3 GPX4 GRAP GRAP2 GREB1L GRK3 GSDME GSN GUCY2C GYPC HAS2 HBP1 HCLS1 HDLBP HEBP1 HELZ2 HIPK3 HIVEP3 HMGCS1 HMGN2 HMOX1 HNF4A HOPX HSPA2 HSPB9 HSPH1 HTRA1 HTRA3 HYAL1 HYAL2 ICOSLG IDH3A IFIH1 IFNGR1 IFRD1 IFT56 IGF2BP2 IGF2R IGFBP1 IGFBP7 IGSF10 IGSF3 IKZF1 IL16 IL17RA IMPA1 INCENP IQGAP2 IRF4 IRF7 IRS1 IRS2 IRS4 ISM1 ISX ITGA9 ITGB6 ITK ITM2C ITPR2 JADE2 JCHAIN JUN JUP KANK1 KAT2A KCNJ15 KCNMA1 KCNMB2 KIAA1143 KIAA1549 KIF11 KIF14 KIF15 KIF20B KLF10 KLF2 KLF3 KLHL24 KPNA2 KRT80 KYNU LACTB2 LAMA1 LAMA3 LAMA4 LAMB1 LAMB3 LAMC2 LAPTM4B LBH LCP1 LEF1 LGALS1 LIMD2 LIMK2 LINGO1 LIPG LMAN2L LMNB1 LMO7 LONRF1 LOXL2 LPIN1 LRP12 LRRC32 LRRC8D LRRFIP1 LSP1 LTA4H LTBP1 LUM LY86 MAL MAL2 MALRD1 MAMDC4 MANSC1 MAP3K13 MAP3K8 MAP7D2 MAPK13 MARCKSL1 MARCO MATK MB MBOAT2 MC5R MCF2L MCL1 MDH1 ME1 MERTK MFAP5 MFSD8 MGAT4D MGP MGST1 MIB2 MINDY1 MIPEP MISP MITD1 MITF MLLT3 MLXIPL MME MMP2 MOB1B MOV10 MPND MRAP2 MRC2 MRPS15 MSMO1 MSRB3 MTA3 MTMR8 MUC13 MUC4 MUSTN1 MXRA5 MYH10 MYH11 MYLIP MYLK NAAA NCALD NCEH1 NCKAP5 NCMAP NDC80 NDRG1 NDRG4 NDUFA12 NDUFS6 NEIL3 NELL2 NENF NFE2L1 NFIL3 NFKB2 NFKBIA NFKBIZ NIBAN2 NID1 NID2 NIPSNAP2 NKX2-5 NLRC3 NOS1AP NOX4 NOXO1 NR1D2 NR1H4 NR4A2 NR4A3 NRBP2 NRG4 NRK NRP2 NSDHL NT5C1A NUCKS1 NUDT14 NUF2 NUFIP2 NUSAP1 OCLN OGN OIP5 OIT3 OLFM4 OSBPL1A OTUD1 OTUD4 OTUD7A OXCT1 P2RY1 P4HA3 PAQR5 PARM1 PARP14 PARVA PARVG PCDH1 PCDH18 PCMTD1 PCOLCE2 PCP4 PCSK9 PDCL3 PDE4B PDE9A PDK4 PDLIM7 PELI2 PEPD PER3 PERP PFKP PHF14 PHYHD1 PI16 PIK3R5 PIM3 PITPNM2 PITX3 PIWIL2 PKIB PKP3 PLA2G15 PLA2R1 PLCB2 PLCD1 PLCXD1 PLD4 PLEKHH1 PLEKHN1 PLEKHS1 PLIN1 PLIN2 PLK1 PLVAP PLXNC1 PM20D1 PMAIP1 PMP22 PNPLA2 PNRC1 PODN POF1B POLE3 PPARD PPARG PPARGC1A PPP1R14D PPP2R2A PRDX6 PRELID3A PRELP PREX1 PRICKLE1 PRKCQ PRKG2 PROC PROKR1 PROSER2 PRR11 PSEN1 PTGR1 PTGR2 PTH1R PTP4A1 PTPN7 PTPRC PTPRJ PTS PTTG1 RAB11FIP1 RAB20 RAB43 RAC2 RACGAP1 RANBP9 RAPGEFL1 RASA2 RASD1 RASD2 RASGEF1B RASL11A RASL11B RASL12 RASSF2 RB1CC1 RBFA RBP2 RCN1 RECK REEP6 REPS2 RERE RETREG1 RETSAT RFC2 RFC3 RFTN1 RGS10 RGS2 RGS9 RHOB RHOBTB1 RHOBTB2 RHOF RHPN2 RILP RIMS1 RIPK4 RIPOR2 RNF19B RNF213 RNF223 RNF6 ROBO2 ROS1 RPL39 RRM1 RRM2 RSAD2 RUBCN RUMY1 RUNX3 RYR2 S1PR4 SACK1B SACK1G SAMHD1 SANBR SAT1 SBNO2 SCARB1 SCD SCIN SCP2 SCUBE1 SCUBE2 SDC4 SDCBP2 SDHC SEMA3B SEMA3D SEMA3F SEMA4B SERINC2 SERPINE2 SERPINF1 SESN1 SESN3 SFRP1 SFRP2 SGCG SGK1 SH3GL2 SH3KBP1 SH3TC2 SHC1 SHCBP1 SHISA2 SHMT1 SIK1 SIVA1 SIX4 SKA1 SKA3 SKAP1 SLC15A1 SLC16A1 SLC16A6 SLC17A9 SLC1A6 SLC20A1 SLC22A23 SLC25A15 SLC25A20 SLC25A22 SLC25A3 SLC25A33 SLC25A4 SLC25A43 SLC25A47 SLC25A5 SLC25A6 SLC26A11 SLC26A3 SLC26A5 SLC2A2 SLC2A5 SLC2A9 SLC30A10 SLC34A2 SLC35C1 SLC35F2 SLC38A2 SLC40A1 SLC41A3 SLC51B SLC5A8 SLC5A9 SLC60A2 SLC6A14 SLC6A20 SLC7A5 SLC9A3 SLCO3A1 SLCO5A1 SLIT1 SLIT2 SLIT3 SLITRK6 SMC2 SMC4 SMCO4 SMIM14 SNAI2 SNAP47 SNAP91 SNRPF SOCS3 SOD1 SOD3 SORD SOSTDC1 SOX7 SP1 SPARC SPATS2 SPIDR SPINT1 SPRY1 SPSB3 SQLE SQSTM1 SRD5A2 ST14 ST3GAL1 ST6GALNAC1 STAMBPL1 STAT1 STAT3 STBD1 STC2 STEAP3 STMN1 STMN2 SULF1 SUN1 SUPT3H SUPT5H SUSD2 SVEP1 SYCP1 SYNE3 SYNGR3 SYNM SYNPO2 TADA1 TADA2A TAP1 TAP2 TAX1BP1 TBC1D22A TBC1D9 TBX3 TC2N TCF7 TF TFPI2 TGIF1 THEMIS TIMM21 TINAG TJAP1 TJP3 TK1 TLDC2 TLR5 TMED3 TMEFF1 TMEM106C TMEM117 TMEM125 TMEM139 TMEM154 TMEM184B TMEM43 TMEM47 TMEM65 TMEM71 TMPRSS2 TMSB15B TMTC4 TNFRSF21 TNFRSF6B TNFSF10 TNFSF13B TNFSF15 TNFSF4 TNXB TOB1 TOM1L1 TOP2A TP53I11 TP53I3 TPH1 TPK1 TPM1 TPM2 TPX2 TRAF3 TRANK1 TRHDE TRIM25 TRMT9B TSC22D3 TSPAN1 TSPAN8 TTC17 TTC3 TTC31 TTK TUFT1 TXK TXN TXNDC5 TXNIP TXNRD1 TYMS UAP1 UBASH3A UBASH3B UBC UBE2J1 UCN3 UGDH UGGT2 UHRF1 UNC93B1 UPP1 URM1 USP18 USP44 USP53 UST VASH1 VCAM1 VIM VLDLR VPS37B VSTM4 VWA1 VWA8 WASF3 WDFY4 WDR24 WDR86 WFDC1 WNT2B WNT8B WSCD1 WWC1 WWC2 XDH XRCC6 YBX1 YIF1A YPEL1 ZBTB16 ZC3H12A ZC3H12D ZCCHC14 ZCCHC2 ZDHHC2 ZFAND2A ZFAND6 ZNF513 ZNF608

Column: 12915_2020_743_MOESM12_ESM.xlsx-Duck_Ileum_3_LPvHP-gene
Caption: in quail, we examined pathway and GO term enrichment of DEGs (see Additional file **12**)  List of differentially expressed genes, FDR < 0.05 and fold change > 1.6 in infection study
Genes (525): AADAT ABCA1 ACACA ACACB ACAT1 ACAT2 ACOT12 ACSF2 ACTA2 ACTL6A ADA2 ADAM19 ADAMTS1 ADAMTS12 ADAMTS9 ADGRL4 ADIPOQ ADM AKR1D1 AKR7A2 ALDOB AMN ANK1 ANKH ANKRD10 ANKRD44 ANLN ANXA1 ANXA13 ANXA6 APELA APOD AQP3 AQP8 ARHGAP15 ARHGAP19 ARHGAP20 ARHGAP25 ARHGAP45 ARHGDIB ARHGEF39 ARL4A ARRDC2 ASPM ASPN ATF3 ATP2B1 ATP5MC3 AURKA B3GALT5 B3GNT7 BAG3 BATF BCHE BGLAP BHLHE40 BMF BMP6 BNIP3 BRCA1 BUB1 BUB1B C1QTNF12 C1S CACNB4 CALB1 CALHM6 CCDC3 CCL19 CCNA2 CCNB2 CCNB3 CCNF CCR4 CCR7 CD2 CD247 CD34 CD36 CD4 CD74 CDC20 CDC45 CDCA3 CDCA8 CDH11 CDK1 CDKN1A CDO1 CENPF CENPH CENPI CENPK CEP55 CGN CHGA CHN2 CHRDL2 CIDEA CIDEC CIITA CILP CIP2A CIT CKAP2 CKB CKS2 CLCA4 CLDN10 CLEC3B CLIC6 CMKLR2 COL1A2 COL3A1 COL5A1 COL6A1 COL6A3 COL6A6 COLEC12 COTL1 COXFA4 CPED1 CPNE7 CPT2 CPXM2 CREB3L3 CREBRF CREM CRISPLD2 CSRP1 CTDSPL CTLA4 CXCL14 CXCR4 CYFIP2 CYGB CYTIP DCP2 DEPDC1 DHCR24 DHX58 DIO2 DLGAP5 DNAJA4 DOCK10 DOCK11 DOCK2 DOCK8 DPEP1 DPT DRAM1 DTL DTYMK DUOX2 DUSP1 DUSP16 DUT DYNAP DZIP1 E2F3 ECT2 EGR1 EHHADH ELN EMP1 ENDOD1 ENPP6 EPHA1 EPHA3 EPS8 ERCC6L EREG ESCO2 ETS1 EXO1 F10 F5 FAM13A FAM180B FAM78A FANCD2 FBLN5 FBN1 FBXO32 FHIT FHL1 FKBP10 FKBP5 FLVCR1 FMNL1 FN1 FNDC1 FNIP1 FNIP2 FOXM1 FOXO3 FRK FRMD4B FRMPD2 FUT4 G6PC1 GABRR1 GADD45B GALNT8 GART GCAT GCNT3 GDPD1 GEM GFRA1 GGT5 GK GLP1R GOT1 GP1BA GPR15 GRAP2 GRK3 GSDME GSTT2B GTSE1 GUCY2C HBP1 HEBP1 HIPK3 HIVEP3 HMGB2 HMGN2 HMMR HOXD11 HSDL2 HSPA2 HSPH1 HTRA1 HYAL2 IFI30 IGF2R IGFBP1 IKZF1 IL16 IL17C IMPA1 INCENP IRF4 IRF7 IRS2 ISX ITGA4 ITGB2 ITIH5 ITM2C JADE2 JCHAIN KAT2A KCNK5 KIAA1549 KIF11 KIF14 KIF15 KIF2C KPNA2 LAG3 LAMA4 LCP1 LIMD2 LINGO1 LMNB1 LPIN1 LRP12 LRRC32 LSP1 LTA4H LTBP1 LUM LY86 MAD2L1 MALRD1 MAMDC4 MAPK13 MARCO MB MCF2L MCM10 MCM3 MCM5 MGP MGST1 MIS18BP1 MRAP2 MSMO1 MXRA5 MYH10 MYH11 MYL9 MYLIP MYO1F NAPEPLD NCAPG2 NDC80 NDRG1 NELL2 NFE2L1 NFIL3 NFKBIZ NID1 NIPSNAP2 NIPSNAP3A NKX2-5 NLRC3 NOX4 NOXO1 NPM3 NR4A2 NRBP2 NRK NRP2 NSDHL NUCKS1 NUF2 NUP155 NUP210 NUSAP1 OIP5 OIT3 OLFM4 OTUD1 OTUD7A OXCT1 P2RY1 PAQR5 PASK PCDH1 PCMTD1 PCP4 PCSK9 PDE9A PDK4 PELI2 PEPD PER2 PER3 PFKP PGM5 PIF1 PIK3R5 PIM3 PIWIL2 PLA2G2E PLA2R1 PLAC8 PLBD1 PLCXD1 PLD4 PLIN1 PLIN2 PLK1 PLXNC1 PMAIP1 PNLIP PNRC1 PODN PPARD PPARG PRDX6 PRELID3A PRKCQ PRKG2 PROC PROKR2 PROSER2 PRR11 PTGR1 PTH1R PTP4A1 PTPN7 PTPRC PTPRK PTTG1 RAB11FIP1 RAB20 RAB43 RAC2 RACGAP1 RANBP9 RASD1 RASL11B RASSF2 RCSD1 RECK RFC2 RFC3 RFTN1 RGS1 RGS10 RGS2 RGS9 RHAG RHOB RHOBTB1 RHOBTB2 RHOF RIMS1 RIPOR2 RNF223 RRAGD RRM1 RTKN2 RUMY1 RYR2 S1PR4 SAMHD1 SAMSN1 SANBR SCARB1 SCD SCG2 SCUBE1 SDC4 SEMA3F SERPINF1 SESN1 SESN3 SFRP1 SGCG SHCBP1 SHISA2 SIDT2 SKA1 SKA3 SLC14A2 SLC16A6 SLC16A7 SLC25A15 SLC25A22 SLC25A4 SLC26A3 SLC2A5 SLC2A9 SLC30A10 SLC35F2 SLC38A2 SLC40A1 SLC60A2 SLC6A14 SLC7A5 SLC9A2 SLC9A3 SLIT1 SMC2 SMC4 SNAP47 SNRPF SOCS3 SOD3 SORD SOSTDC1 SPARC SPC25 SPDL1 SPIDR SPRY1 SPSB3 SQLE SQSTM1 SRD5A2 SRP19 STAMBPL1 STBD1 STEAP3 STIL STMN1 SYNGR3 SYNPO2 TCF7 TF THBS3 THEMIS TIPE1 TJAP1 TK1 TLDC2 TMED3 TMEM71 TMPRSS2 TMTC4 TNFAIP2 TNFRSF10B TNFRSF18 TNFRSF6B TNFSF15 TOM1L1 TOP2A TP53I3 TPH1 TPX2 TRANK1 TSC22D3 TSPAN19 TTK TUB TUBAL3 TXK TXNDC5 TXNIP TYMS UBASH3A UBASH3B UCN3 UGDH UHRF1 UPP1 USP53 VASH1 VIPR2 VLDLR VRK1 WDFY4 WDR86 WSCD1 WWC2 YPEL1 ZAP70 ZBTB16 ZC3H12A ZDHHC2

Column: 12915_2020_743_MOESM12_ESM.xlsx-Duck_Ileum_3_LPvHP-chicken_ortholog
Caption: in quail, we examined pathway and GO term enrichment of DEGs (see Additional file **12**)  List of differentially expressed genes, FDR < 0.05 and fold change > 1.6 in infection study
Genes (549): AADAT ABCA1 ACACA ACAT1 ACAT2 ACOT12 ACSF2 ACTA2 ACTL6A ADA2 ADAM19 ADAMTS1 ADAMTS12 ADAMTS9 ADGRL4 ADH1C ADIPOQ ADM AHNAK2 AKR1D1 AKR7A2 ALDOB ALPP AMN ANK1 ANKH ANKRD10 ANKRD44 ANLN ANXA1 ANXA13 ANXA6 APELA APOC3 AQP3 AQP8 ARHGAP15 ARHGAP19 ARHGAP20 ARHGAP25 ARHGAP45 ARHGDIB ARHGEF39 ARL4A ARRDC2 ASPM ASPN ATF3 ATP2B1 ATP5MC3 AURKA B3GALT5 B3GNT7 BAAT BAG3 BATF BCHE BHLHE40 BMF BMP6 BNIP3 BRCA1 BUB1 BUB1B C1QTNF12 C1S CACNB4 CALB1 CALHM6 CCDC3 CCL19 CCNA2 CCNB2 CCNB3 CCNF CCR4 CCR7 CD101 CD1B CD2 CD247 CD34 CD36 CD3D CD4 CD74 CDC20 CDC45 CDCA3 CDH11 CDK1 CDKN1A CDO1 CENPF CENPH CENPI CENPK CEP55 CHGA CHN2 CHRDL2 CIDEA CIDEC CILP CIP2A CIT CKAP2 CKB CKS2 CLDN10 CLEC3B CLIC6 CLSPN CMKLR2 CNNM2 COL15A1 COL1A2 COL3A1 COL5A1 COL6A1 COL6A3 COL6A6 COLEC12 COTL1 COX7C COXFA4 CPED1 CPT2 CPXM2 CREB3L3 CREBRF CREM CRHR1 CRISPLD2 CSRP1 CTDSPL CTLA4 CXCL14 CXCR4 CYFIP2 CYGB CYP51A1 CYTIP DCP2 DEPDC1 DGUOK DHCR24 DHX58 DIO2 DLGAP5 DNAJA4 DOCK10 DOCK11 DOCK2 DOCK8 DPT DRAM1 DTL DTYMK DUOX2 DUSP1 DUSP16 DUT DZIP1 E2F3 ECT2 EGR1 EHHADH ELN EMP1 ENDOD1 ENPP6 EPHA1 EPHA3 EPS8 ERCC6L EREG ESCO2 ETS1 EXO1 F10 F5 FABP1 FAM107B FAM13A FAM180B FAM78A FANCD2 FBLN5 FBN1 FBXO32 FHIT FHL1 FKBP10 FKBP5 FLVCR1 FMO3 FN1 FNDC1 FNIP1 FNIP2 FOXM1 FOXO3 FRK FRMD4B FRMPD2 FTCD FUT4 GABRR1 GART GCNT3 GDPD1 GEM GFRA1 GGT5 GK GLP1R GMPR GOT1 GPR15 GPRC5A GRAP2 GRK3 GSDME GSTA3 GTSE1 GUCY2C HBP1 HCLS1 HEBP1 HERC3 HIPK3 HIVEP3 HJURP HLA-DMA HLA-DRA HMGB2 HMGN2 HMMR HOXD11 HSDL2 HSPA2 HSPH1 HTRA1 HYAL2 IFI30 IFI35 IGF2R IGFBP1 IKZF1 IL16 IL17C IL1R1 IMPA1 INCENP IRF4 IRF7 ISX ITGA4 ITGB2 ITIH5 ITM2C JADE2 JCHAIN KAT2A KCNK5 KIAA1549 KIF11 KIF14 KIF15 KIF2C KPNA2 KRT19 LAG3 LAMA3 LAMA4 LCN15 LCP1 LIMD2 LINGO1 LMNB1 LPIN1 LRP12 LRRC32 LSP1 LTA4H LTBP1 LUM LY6E LY86 MACROH2A2 MAD2L1 MAMDC4 MAP7D2 MAPK13 MARCO MB MCF2L MCM10 MCM3 MCM5 MGP MGST1 MIB2 MIS18BP1 MRAP2 MSMO1 MX1 MXRA5 MYH10 MYH11 MYLIP MYO1F NAPEPLD NDC80 NDRG1 NELL2 NFE2L1 NFIL3 NFKBIZ NICOL1 NID1 NIPSNAP2 NIPSNAP3A NKX2-5 NLRC3 NOX4 NOXO1 NPM3 NR4A2 NRBP2 NRK NRP2 NSDHL NUCKS1 NUF2 NUP155 NUP210 NUSAP1 OASL OIP5 OIT3 OLFM4 ONECUT3 OTUD1 OTUD7A OXCT1 P2RY1 PAQR5 PASK PCDH1 PCMTD1 PCP4 PCSK9 PDE9A PDK4 PELI2 PEPD PER2 PER3 PFKP PIF1 PIK3R5 PIM3 PLA2G5 PLA2R1 PLBD1 PLCXD1 PLD4 PLIN1 PLIN2 PLK1 PLXNC1 PMAIP1 PNLIP PNRC1 PODN PON2 PPARD PPARG PRDX6 PRELID3A PRKCQ PRKG2 PROC PROKR2 PROSER2 PTGDS PTGR1 PTH1R PTP4A1 PTPN7 PTPRC PTPRK PTTG1 RAB11FIP1 RAB20 RAB43 RAC2 RACGAP1 RANBP9 RASD1 RASL11B RASSF2 RCSD1 RECK RFC2 RFC3 RFTN1 RGS1 RGS10 RGS2 RGS9 RHAG RHOB RHOBTB1 RHOBTB2 RHOF RIMS1 RIPOR2 RNF223 RRAGD RRM1 RTKN2 RUMY1 RYR2 S100A9 S1PR4 SAMD9L SAMHD1 SAMSN1 SANBR SCARB1 SCD SCUBE1 SDC4 SEMA3F SEPTIN12 SERPINF1 SESN1 SESN3 SFRP1 SGCG SGK1 SHCBP1 SHISA2 SI SIK1 SKA1 SKA3 SLC14A2 SLC16A6 SLC16A7 SLC25A15 SLC25A22 SLC25A4 SLC26A3 SLC2A5 SLC2A9 SLC30A10 SLC35F2 SLC38A2 SLC40A1 SLC5A1 SLC60A2 SLC6A14 SLC7A5 SLC7A7 SLC9A2 SLC9A3 SLIT1 SMC2 SMC4 SNAP47 SNRPF SOCS3 SOD3 SORD SOSTDC1 SPARC SPC25 SPDL1 SPRY1 SPSB3 SQLE SQSTM1 SRD5A2 STAMBPL1 STBD1 STEAP3 STIL STMN1 SYNGR3 SYNPO2 TCF7 TF TFF2 THEMIS TIPE1 TJAP1 TK1 TKFC TLDC2 TMED3 TMEM71 TMPRSS2 TMTC4 TNFAIP2 TNFRSF10B TNFRSF6B TNFSF15 TOM1L1 TOP2A TP53I3 TPH1 TPM2 TPX2 TRANK1 TSC22D3 TSPAN19 TTK TUB TUBAL3 TXK TXNDC5 TXNIP TYMS UBASH3A UBASH3B UCN3 UGDH UHRF1 UPP1 USP53 VASH1 VIPR2 VLDLR VRK1 WDFY4 WDR86 WSCD1 WWC2 YPEL1 ZAP70 ZBTB16 ZC3H12A ZC3HAV1 ZDHHC2 ZP3

Column: 12915_2020_743_MOESM12_ESM.xlsx-Duck_Ileum_3_LPvHP-quail_ortholog
Caption: in quail, we examined pathway and GO term enrichment of DEGs (see Additional file **12**)  List of differentially expressed genes, FDR < 0.05 and fold change > 1.6 in infection study
Genes (513): AADAT ABCA1 ACAT1 ACAT2 ACOT12 ACSF2 ACTA2 ACTL6A ADA2 ADAM19 ADAMTS1 ADAMTS12 ADAMTS9 ADGRL4 ADIPOQ ADM AHNAK2 AKR1D1 AKR7A2 ALDOB AMN ANK1 ANKH ANKRD10 ANKRD44 ANLN ANXA1 ANXA13 ANXA6 APELA AQP8 ARHGAP15 ARHGAP19 ARHGAP20 ARHGAP25 ARHGAP45 ARHGDIB ARHGEF39 ARL4A ARRDC2 ASPM ASPN ATF3 ATP2B1 ATP5MC3 AURKA B3GALT5 B3GNT7 BAG3 BATF BCHE BGLAP BHLHE40 BMF BMP6 BNIP3 BRCA1 BUB1 BUB1B C1QTNF12 C1S CACNB4 CALB1 CALHM6 CCDC3 CCL19 CCNA2 CCNB2 CCNB3 CCNF CCR4 CCR7 CD2 CD247 CD34 CD36 CD74 CDC20 CDC45 CDCA3 CDCA8 CDH11 CDK1 CDKN1A CDO1 CENPF CENPH CENPI CENPK CEP55 CHGA CHN2 CHRDL2 CIDEA CIDEC CIITA CILP CIP2A CIT CKAP2 CKB CKS2 CLDN10 CLEC3B CLIC6 CLSPN CMKLR2 CNNM2 COL1A2 COL3A1 COL5A1 COL6A1 COL6A3 COL6A6 COLEC12 COTL1 COXFA4 CPED1 CPT2 CPXM2 CREB3L3 CREBRF CREM CRISPLD2 CSRP1 CTDSPL CTLA4 CXCL14 CXCR4 CYFIP2 CYGB CYTIP DCP2 DEPDC1 DHCR24 DHX58 DIO2 DLGAP5 DMBT1 DNAJA4 DOCK10 DOCK11 DOCK2 DOCK8 DPT DRAM1 DTL DTYMK DUOX2 DUSP1 DUSP16 DUT DZIP1 E2F3 ECT2 EGR1 EHHADH ELN EMP1 ENDOD1 ENPP6 EPHA1 EPHA3 EPS8 ERCC6L EREG ESCO2 ETS1 EXO1 F10 F5 FABP1 FAM107B FAM13A FAM180B FAM78A FANCD2 FBLN5 FBN1 FBXO32 FHL1 FKBP10 FKBP5 FLVCR1 FN1 FNDC1 FNIP1 FNIP2 FOXM1 FOXO3 FRK FRMD4B FTCD FUT4 G6PC1 GADD45B GART GCAT GCNT3 GDPD1 GEM GFRA1 GGT5 GK GLP1R GMPR GOT1 GP1BA GPR15 GRAP2 GRK3 GSDME GTSE1 GUCY2C HBP1 HCLS1 HEBP1 HIPK3 HIVEP3 HJURP HMGB2 HMGN2 HMMR HOXD11 HSDL2 HSPA2 HSPB9 HSPH1 HTRA1 HYAL2 IFI30 IGF2R IGFBP1 IKZF1 IL16 IL17C IMPA1 INCENP IRF4 IRF7 IRS2 ISX ITGA4 ITGB2 ITIH5 ITM2C JADE2 JCHAIN KAT2A KIAA1549 KIF11 KIF14 KIF15 KIF20B KIF2C KPNA2 LAG3 LAMA3 LAMA4 LCP1 LIMD2 LINGO1 LMNB1 LPIN1 LRP12 LRRC32 LSP1 LTA4H LTBP1 LUM LY86 MAD2L1 MALRD1 MAMDC4 MAP7D2 MAPK13 MARCO MB MCF2L MCM10 MCM3 MCM5 MGP MGST1 MIB2 MIS18BP1 MRAP2 MSMO1 MXRA5 MYH10 MYH11 MYLIP MYO1F NAPEPLD NDC80 NDRG1 NELL2 NFE2L1 NFIL3 NFKBIZ NID1 NIPSNAP2 NKX2-5 NLRC3 NOX4 NOXO1 NPM3 NR4A2 NRBP2 NRK NRP2 NSDHL NUCKS1 NUF2 NUP155 NUP210 NUSAP1 OIP5 OIT3 OLFM4 OTUD1 OTUD7A OXCT1 P2RY1 PAQR5 PASK PCDH1 PCMTD1 PCP4 PCSK9 PDE9A PDK4 PELI2 PEPD PER2 PER3 PFKP PIF1 PIK3R5 PIM3 PIWIL2 PLA2R1 PLBD1 PLCXD1 PLD4 PLIN1 PLIN2 PLK1 PLXNC1 PMAIP1 PNRC1 PODN PPARD PPARG PRDX6 PRELID3A PRKCQ PRKG2 PROC PROKR1 PROSER2 PRR11 PTGR1 PTH1R PTP4A1 PTPN7 PTPRC PTPRK PTTG1 RAB11FIP1 RAB20 RAB43 RAC2 RACGAP1 RANBP9 RASD1 RASL11B RASSF2 RCSD1 RECK RFC2 RFC3 RFTN1 RGS1 RGS10 RGS2 RGS9 RHAG RHOB RHOBTB1 RHOBTB2 RHOF RIMS1 RIPOR2 RNF223 RRAGD RRM1 RTKN2 RUMY1 RYR2 S1PR4 SAMHD1 SAMSN1 SANBR SCARB1 SCD SCUBE1 SDC4 SEMA3F SEPTIN12 SERPINF1 SESN1 SESN3 SFRP1 SGCG SGK1 SHCBP1 SHISA2 SI SIK1 SKA1 SKA3 SLC16A6 SLC16A7 SLC25A15 SLC25A22 SLC25A4 SLC26A3 SLC2A5 SLC2A9 SLC30A10 SLC35F2 SLC38A2 SLC40A1 SLC60A2 SLC6A14 SLC7A5 SLC9A3 SLIT1 SMC2 SMC4 SNAP47 SNRPF SOCS3 SOD3 SORD SOSTDC1 SPARC SPC25 SPDL1 SPIDR SPRY1 SPSB3 SQLE SQSTM1 SRD5A2 SRP19 STAMBPL1 STBD1 STEAP3 STIL STMN1 SYNGR3 SYNPO2 TCF7 TF THEMIS TIPE1 TJAP1 TK1 TKFC TLDC2 TMED3 TMEM71 TMPRSS2 TMTC4 TNFAIP2 TNFRSF6B TNFSF15 TOM1L1 TOP2A TP53I3 TPH1 TPM2 TPX2 TRANK1 TSC22D3 TSPAN19 TTK TUB TXK TXNDC5 TXNIP TYMS UBASH3A UBASH3B UCN3 UGDH UHRF1 UPP1 USP53 VASH1 VIPR2 VLDLR VRK1 WDFY4 WDR86 WSCD1 WWC2 YPEL1 ZBTB16 ZC3H12A ZDHHC2

Column: 12915_2020_743_MOESM12_ESM.xlsx-Duck_Lung_1_ConvLP-gene
Caption: in quail, we examined pathway and GO term enrichment of DEGs (see Additional file **12**)  List of differentially expressed genes, FDR < 0.05 and fold change > 1.6 in infection study
Genes (61): APELA C1R C1S CD7 CMPK2 CMTR1 CMTR2 CNP CNTNAP5 COL26A1 DDX60 DHX58 DUSP1 EDN2 EIF2AK2 EPSTI1 ETNPPL ETV7 FBH1 GFRA3 GJA1 HAUS2 HELZ2 IFI35 IFIH1 IRF7 JCHAIN LGALS2 MAEL MAL MITD1 MOV10 OGFR OTUD4 P2RX7 PARP9 PGM2 PLAC8 PSCA RGCC RIGI RNF213 RSAD2 SAA2 SAMHD1 SELP SSTR1 STAT1 SUSD4 TC2N TF TLDC2 TLR5 TNNC2 TRANK1 TRIM25 TTLL5 USP18 VCAM1 VIPR1 XDH

Column: 12915_2020_743_MOESM12_ESM.xlsx-Duck_Lung_1_ConvLP-chicken_ortholog
Caption: in quail, we examined pathway and GO term enrichment of DEGs (see Additional file **12**)  List of differentially expressed genes, FDR < 0.05 and fold change > 1.6 in infection study
Genes (71): APELA C1R C1S CERS4 CMPK2 CMTR1 CMTR2 CNP CNTNAP5 COL26A1 DDX60 DHX58 DUSP1 EDN2 EIF2AK2 EPSTI1 ETNPPL FBH1 GFRA3 GJA1 HAUS2 HELZ2 HSPA12B IFI35 IFIH1 IFIT5 IRF7 JCHAIN KRT19 KRT5 LGALS2 LY6E MAEL MAL MITD1 MOV10 MX1 OASL OGFR OTUD4 P2RX7 PARP12 PARP14 PARP9 PGM2 PIGR PSCA RGCC RGS18 RNF213 RSAD2 SAMD9L SAMHD1 SELP SSTR1 STAT1 SUSD4 TC2N TF TLDC2 TLR5 TNNC2 TRANK1 TRIM25 TTLL5 TTR USP18 VCAM1 VIPR1 XDH ZC3HAV1

Column: 12915_2020_743_MOESM12_ESM.xlsx-Duck_Lung_1_ConvLP-quail_ortholog
Caption: in quail, we examined pathway and GO term enrichment of DEGs (see Additional file **12**)  List of differentially expressed genes, FDR < 0.05 and fold change > 1.6 in infection study
Genes (58): APELA C1R C1S CD7 CMPK2 CMTR1 CMTR2 CNP CNTNAP5 COL26A1 DDX60 DHX58 DUSP1 EDN2 EIF2AK2 EPSTI1 ETNPPL FBH1 GFRA3 GJA1 HAUS2 HELZ2 HSPB9 IFIH1 IRF7 JCHAIN LGALS2 MAEL MAL MITD1 MOV10 OGFR OTUD4 P2RX7 PARP14 PARP9 PGM2 PSCA RGCC RGS18 RNF213 RSAD2 SAMHD1 SSTR1 STAT1 SUSD4 TC2N TF TLDC2 TLR5 TNNC2 TRANK1 TRIM25 TTLL5 USP18 VCAM1 VIPR1 XDH
